Gene lists read by software from the paper's tables and supplementary files (Rummagene). Names were converted to human gene symbols, whatever the organism studied; row order is not kept.

Genes (31): B2M CST3 EPAS1 GBP2 GRP HIF1A HSD11B1 IFI27 IFIH1 IFIT1 IGFBP1 IL6ST IRF1 IRF2 IRF6 IRF9 LIFR MX1 NMI PLSCR1 PTGS2 RIGI RSAD2 SLC2A1 SLC5A1 SLC5A11 SLC7A1 SLC7A2 SMOC1 STAT1 STAT2
Column: ajas-25-1-1-1.nxml--Gene
Caption: induced by P4 and further stimulated by IFNT in uterine LE/sGE, GE and SC (**Table 1**)  Genes expressed in response to interferon tau, progesterone, and prostaglandins in ovine uteriIRF2Wnt7AISG12GBP2IFIH1IFIT1IRF1B2MDDX58IRF9MICNMIOASPLSCR1RSAD2STAT1STAT2MXCST3CSTLHIF1AHIF2AIGFBP1LGALS15LIFRSLC2A1SLC5A11SLC5A1SLC7A1SLC7A2GRPIRF6ISG15 (= UCRP)IL6STMCP1/MCP2HSD11B1NRC31PTGS2

Paper: PMC4092924
